Paper: PMC12197719
Gene lists read by software from the paper's tables and supplementary files (Rummagene). Names were converted to human gene symbols, whatever the organism studied; row order is not kept.

Column: toxics-13-00498.nxml-Table_6-Compound
Genes (6): TP63 KAT2B CTNNBL1 ACE SLC25A10 PIR
